Paper: PMC12653939
Gene lists read by software from the paper's tables and supplementary files (Rummagene). Names were converted to human gene symbols, whatever the organism studied; row order is not kept.

Column: ijms-26-11200.nxml-Table_1-Target
Genes (9): SARAF STIM1 STIM2 TRPC1 TRPC3 TRPC4 TRPC5 TRPC6 TRPC7

Column: ijms-26-11200.nxml-Table_2-Target
Genes (8): CACNA1B CACNA1D CACNA1E CACNA1F CACNA1G CACNA1H CACNA1I CACNA1S
